Paper: PMC11270804
Source: Rummagene, which extracts columns of genes from supplementary tables. Genes are given as human symbols even where the study used another organism, and not in the table's order.

Column: 12943_2024_Article_2046.nxml-Table_1-E2s_E3s_DUBs
Genes (81): ABL1, ANKRD9, BAP1, BRCA1, CBLB, COPS5, CUL1, CUL3, CYLD, DDX39B, DLG4, FBXL18, FBXO22, FBXO38, FBXO4, FBXO8, FBXW7, HECTD2, HERC2, KITLG, MARCHF6, MARCHF8, MDM2, MKRN1, MUL1, NEDD4, OTUB1, OTUB2, OTUD3, OTUD6A, OTULIN, PSMD14, RNF180, RNF213, RNF31, RNF41, RNF5, SAG, SIAH1, SKP2, STUB1, TNFAIP3, TRAF3, TRAF4, TRAF6, TRAP1, TRIM13, TRIM21, TRIM22, TRIM25, TRIM26, TRIM28, TRIM29, TRIM31, TRIM35, TRIM9, UBE3C, USP1, USP10, USP11, USP12, USP13, USP14, USP15, USP17L2, USP21, USP22, USP24, USP26, USP27X, USP3, USP35, USP38, USP4, USP43, USP44, USP46, USP48, USP7, USP8, USP9X

Column: 12943_2024_Article_2046.nxml-Table_1-Name
Genes (56): AHNAK, AKT1, ARID1A, BECN1, CD274, CDKN2A, CHEK2, CTLA4, DEAF1, DHX9, DNMT1, DNMT3A, EGFR, EHMT2, ERBB3, EZH2, FASN, FBP1, FBXW2, GLS, GLUD1, GPX4, GSDMB, GSDME, HK2, IDO1, IKBKG, INO80, INPP5D, MAP2K2, MDM2, NFATC2, NLRP3, NOX4, PFKM, PHLPP1, PKM, PSMB4, PTEN, RB1, RIGI, RIPK1, RIPK3, RNF126, RNF144B, RNF7, SAMHD1, SIAH2, SLC7A11, SMAD7, SUZ12, TERF1, TPP1, TRAF6, TRIM25, TRIM36

Column: 12943_2024_Article_2046.nxml-Table_3-Target
Genes (5): CBLB, IL17RB, MDM2, UCHL3, USP1
